Paper: PMC13722118
Source: Rummagene, which extracts columns of genes from supplementary tables. Genes are given as human symbols even where the study used another organism, and not in the table's order.

Column: vdag258_supplementary_data.docx-0-Antibody; vdag258_supplementary_data.docx-1-Antibody
Genes (9): CD274, CD4, CD68, CD86, CD8A, FOXP3, MSR1, SOX2, TMEM119
